Paper: PMC6121244
Source: Rummagene, which extracts columns of genes from supplementary tables. Genes are given as human symbols even where the study used another organism, and not in the table's order.

Column: ijms-19-02288.nxml--HDACI
Caption: HDAC inhibitory profiles of the HDAC inhibitors used in this study are listed in **Table 2**  Inhibitory constants for HDAC inhibitors used in this study(nM) [23]HDACHDAC1HDAC2HDAC3HDAC8HDAC6HDAC4HDAC5HDAC7HDAC9
Genes (9): HDAC1 HDAC2 HDAC3 HDAC4 HDAC5 HDAC6 HDAC7 HDAC8 HDAC9
